Paper: PMC10295788
Source: Rummagene, which extracts columns of genes from supplementary tables. Genes are given as human symbols even where the study used another organism, and not in the table's order.

Column: biomedicines-11-01597.pdf-0-Unnamed_2
Genes (13): ABCA1 FABP7 FAS FOXA2 FOXO1 HMGCR INSIG2 LOXL1 ONECUT1 SIRT1 SREBF1 STAT3 TP53

Column: biomedicines-11-01597.pdf-2-Targets
Genes (14): ACLY BBC3 CCL2 FAS HRK HSPD1 IRS2 MAPK11 MTTP NEK7 OSBPL8 PPARGC1A PTEN USP10
